Paper: PMC12320370
Gene lists read by software from the paper's tables and supplementary files (Rummagene). Names were converted to human gene symbols, whatever the organism studied; row order is not kept.

Column: 12935_2025_3928_MOESM1_ESM.docx-0-Target_genes; 12935_2025_3928_MOESM1_ESM.docx-3-Unnamed_0
Genes (9): CD36 ELOVL1 ELOVL2 ELOVL3 ELOVL4 ELOVL5 ELOVL6 ELOVL7 SLC27A2
